Paper: PMC7606576
Source: Rummagene, which extracts columns of genes from supplementary tables. Genes are given as human symbols even where the study used another organism, and not in the table's order.

Column: fphys-11-585907.nxml--Gene
Caption: while WNK2 is only expressed in brain, heart, and colon (Veríssimo and Jordan, 2001) (**Table 2**)  Components of the WNK-SPAK/OSR1 pathway: associated genetic diseases, and phenotype of knockout modelsSPAKOSR1WNK1WNK2WNK3WNK4
Genes (6): OXSR1, STK39, WNK1, WNK2, WNK3, WNK4

Column: fphys-11-585907.nxml--Protein
Genes (6): OSR1, STK39, WNK1, WNK2, WNK3, WNK4
